Paper: PMC3126834
Source: Rummagene, which extracts columns of genes from supplementary tables. Genes are given as human symbols even where the study used another organism, and not in the table's order.

Column: pone.0021595.s001.doc-0-Gene
Caption: quality control for subsequent analyses. The basic characteristics of these mtSNPs are summarized in **Table S1**  Properties of SNPs in mtDNA tested in this study. (DOC)  Click here for additional data file
Genes (10): MT-ATP6, MT-CO1, MT-CO2, MT-CO3, MT-ND1, MT-ND2, MT-ND3, MT-ND4, MT-ND4L, MT-ND5
